Paper: PMC12354920 (part 2 of 3)
Source: Rummagene, which extracts columns of genes from supplementary tables. Genes are given as human symbols even where the study used another organism, and not in the table's order.

Column: 41598_2025_15843_MOESM2_ESM.xlsx-subgroup_2_subgroup_4-gene_name
Genes (1835): A2ML1 ABCA2 ABCC10 ABCC6 ABCC8 ABHD15 ABHD5 ABLIM1 ACAN ACAP3 ACOX1 ACP5 ACSL1 ACSL4 ACSL6 ACSS1 ACSS3 ACTN2 ACTR1B ACTR3 ACVR2B ADA2 ADAM12 ADAM23 ADAMTS10 ADAMTS12 ADAMTSL1 ADAR ADARB1 ADCY2 ADGB ADGRA2 ADGRG6 ADGRL1 ADGRL3 ADGRV1 ADIRF ADM ADNP ADPRHL1 AEBP1 AFAP1L1 AFF1 AFF3 AFG3L2 AFTPH AGAP3 AGFG1 AGFG2 AGTPBP1 AHI1 AHNAK AHNAK2 AIM2 AK5 AKAP12 AKAP6 AKAP8L AKR1B1 ALDH1A2 ALDH1L1 ALOX5 ALOX5AP ALPK1 ALPK2 ALPK3 ALPL ALS2CL AMER2 AMIGO1 AMOT ANK2 ANKFN1 ANKRD22 ANKRD26 ANKRD34B ANKS6 ANO9 ANXA2 ANXA3 AP1G2 AP2A2 AP5B1 AP5Z1 APAF1 APBA2 APBB1 APBB1IP APC2 APOBR APOL2 APOL6 AQP9 ARAP1 ARAP3 ARFRP1 ARHGAP1 ARHGAP11A ARHGAP17 ARHGAP26 ARHGAP28 ARHGAP31 ARHGAP42 ARHGEF1 ARHGEF17 ARHGEF18 ARHGEF28 ARHGEF4 ARHGEF7 ARHGEF9 ARID1B ARL10 ARL11 ARL14EP ARMH3 ARPC3 ARPC5 ARPIN ARPP21 ARRB2 ARVCF ASXL1 ATF5 ATG3 ATG9B ATM ATP10B ATP1A4 ATP1B1 ATP2B3 ATP5MC2 ATP6V1B2 ATP6V1C1 ATP8A2 ATP8B1 ATXN1 ATXN10 AUTS2 AXDND1 B3GALT5 B3GNT5 B3GNT8 B4GALT5 BACH1 BACH2 BAHD1 BASP1 BATF BATF2 BAZ1A BCAS1 BCAS4 BCL11B BCL2A1 BCL3 BCL6 BCL7A BCL9 BCL9L BFAR BIN1 BIRC5 BLK BMF BMP3 BMPER BMX BNIP2 BRAT1 BRCA1 BRI3 BRINP2 BRME1 BRPF3 BRSK2 BSN BST1 BTBD9 BTF3 BTG1 C12orf42 C12orf57 C17orf100 C17orf75 C19orf25 C1orf167 C4orf50 C5AR1 C5orf63 CA12 CAB39 CACHD1 CACNA1A CACNA1C CACNA1D CACNA1H CACNA1I CACNA1S CACNA2D2 CACTIN CADPS CALHM2 CAMK2A CAMK2D CAMK4 CAND1 CAP1 CAPZA1 CARD16 CASP1 CASP4 CASP5 CAV1 CAVIN1 CBLB CBX8 CC2D2A CCAR2 CCDC136 CCDC154 CCDC187 CCDC191 CCDC40 CCDC50 CCDC57 CCDC6 CCDC80 CCDC88C CCN2 CCND1 CCNI2 CCR1 CCR7 CCSER2 CCT4 CD160 CD177 CD1C CD2 CD24 CD274 CD276 CD28 CD34 CD37 CD3E CD46 CD48 CD5 CD52 CD6 CD63 CD7 CD79B CDC14A CDC42EP1 CDC42EP3 CDCA3 CDH11 CDH2 CDH8 CDHR2 CDHR3 CDK5RAP2 CDON CDV3 CEACAM1 CEACAM3 CEBPB CEBPD CECR2 CELF1 CELSR1 CELSR3 CENPW CEP19 CEP68 CES4A CFAP251 CFAP65 CFAP74 CHD1 CHD3 CHD5 CHD6 CHI3L2 CHMP2A CHMP4B CHMP7 CIPC CIRBP CLASP2 CLCN1 CLEC2D CLEC3B CLEC4D CLEC4E CLEC5A CLIC1 CLN5 CLSTN2 CMTM6 CMTR2 CMYA5 CNDP1 CNKSR2 CNN3 CNNM1 CNOT2 CNPPD1 CNR2 CNTN1 CNTN2 CNTNAP3B COA5 COBL COL10A1 COL11A1 COL11A2 COL12A1 COL13A1 COL14A1 COL16A1 COL19A1 COL1A1 COL1A2 COL20A1 COL22A1 COL27A1 COL2A1 COL3A1 COL4A1 COL4A5 COL5A1 COL6A1 COL6A2 COL6A6 COL7A1 COLGALT2 COMMD6 COPS7B COQ10B COX4I1 CPD CPE CPEB4 CPSF1 CPT1C CR1 CRACR2A CREB3L3 CREB5 CRHBP CRIP1 CRIP2 CRLF3 CRP CRTC1 CRTC3 CRX CRYBG2 CSF2RB CSF3R CSMD1 CSMD2 CSMD3 CSNK2A1 CSRNP3 CST7 CTC1 CTDSP2 CTNNA2 CTNNA3 CTSH CTU1 CUL9 CUX2 CXCL1 CXCL11 CXCL8 CXCR1 CXCR2 CXXC5 CYB561A3 CYB5R5 CYCS CYFIP1 CYP1B1 CYP4F12 CYP4F22 CYRIB CYSTM1 CYTH1 DAB1 DCDC2 DCHS2 DCUN1D3 DDOST DDR2 DDX43 DDX60 DDX60L DEAF1 DEK DENND11 DENND1C DENND2A DET1 DFFA DFFB DGKA DGLUCY DHRS11 DHRS9 DICER1 DIDO1 DIXDC1 DKK3 DLEC1 DLG5 DLGAP2 DMAP1 DMD DNAH11 DNAH12 DNAH3 DNAH5 DNAH6 DNAH8 DNAH9 DNAJA1 DNALI1 DNASE1 DNMBP DNMT3A DNTT DNTTIP1 DOCK10 DOCK3 DOCK6 DOCK9 DOK3 DPEP2 DPF2 DPH3 DPH5 DPP4 DPP6 DPYSL2 DPYSL3 DRAM1 DRAXIN DRC3 DSCAML1 DTNA DTNB DUOX2 DUSP2 DUSP3 DVL2 DYM DYNC1H1 DYRK2 DYSF EBF1 ECHDC2 EDN3 EEF1A1 EEF1A2 EEF1D EEF2 EEF2K EEIG1 EFCAB7 EFHC1 EFHD2 EGFR EGLN1 EHMT1 EIF2A EIF3E EIF3F EIF3G EIF3L EIF3M EIF4B EIF4E3 ELK4 ELL2 ELMO1 ELN ELP2 EML1 ENAM ENG EPB41L1 EPHA7 EPHB6 EPM2A EPM2AIP1 ERBB2 ERGIC3 ERLIN1 ERP29 ESR1 ESR2 ESRRB ESRRG ESYT3 ETS1 ETV3 ETV6 ETV7 EVC2 EVL EXD2 EXOC4 EXOC6B EXT2 FAM117B FAM135B FAM13A FAM171B FAM186B FAM229B FAM234B FAM53C FAM81A FAM8A1 FAR1 FAR2 FARP1 FARS2 FAS FASTKD2 FAT1 FAT2 FAT3 FAT4 FAU FBL FBLN7 FBN3 FBXL2 FBXL5 FBXL7 FBXO21 FBXO32 FBXO41 FCGR2A FCGR3B FCHO1 FCMR FER1L5 FFAR2 FGA FGB FGD5 FGF14 FGFR1OP2 FGG FGL1 FHAD1 FHOD3 FILIP1L FKBP5 FLG FLNB FLOT1 FLOT2 FLRT2 FMN2 FMNL3 FN1 FNDC1 FNDC3B FNIP1 FOSL2 FOXA2 FOXK1 FOXO1 FOXP1 FPGT-TNNI3K FPR1 FPR2 FRAS1 FRAT2 FREM2 FSCN1 FSIP2 FUT7 FXYD2 FXYD6 FXYD7 FYB1 FZD4 G0S2 G3BP1 GABRB3 GABRG2 GABRG3 GADD45A GADD45B GALC GALNT11 GALNT16 GARNL3 GARRE1 GAS7 GATA4 GBP1 GBP2 GBP5 GCA GCN1 GDF11 GFAP GFRA2 GGA2 GGPS1 GIGYF1 GIMAP1 GIMAP2 GIMAP6 GIN1 GIPC1 GIT1 GK GLB1L2 GLI1 GLI3 GLIPR2 GLIS3 GLOD4 GLRX GLT1D1 GLUL GMFG GNA11 GNAI3 GNB1 GNB2 GNG10 GNG5 GNG7 GOLGA6L2 GOLGA6L7 GOLGA8B GOPC GPHN GPR141 GPR160 GPR161 GPR18 GPR180 GPR26 GPR27 GPRASP1 GPRASP2 GRAMD1C GRAP GREB1 GREB1L GRIA1 GRIK2 GRIK3 GRIN1 GRIN2A GRIN2B GRINA GRIP1 GRK2 GRM1 GRM8 GSDMB GSDME GTF3C2 GUCY1A2 GVQW3 GYG1 H3-3B H3-5 H4C5 HCAR3 HCN1 HEATR1 HEATR5B HEATR9 HECW1 HECW2 HEPH HERC5 HHAT HIC2 HIF1A HIF3A HIGD2A HIP1R HJURP HK3 HLA-DPB1 HLA-DRA HLCS HMCN1 HMCN2 HMGB2 HMGN1 HNRNPA0 HNRNPA1L3 HNRNPA2B1 HNRNPK HP HPD HPS4 HRH2 HRK HSPA12A HTR4 HUNK HUWE1 HYCC2 HYDIN IBA57 IBSP ICAM1 ID3 IDE IDI1 IDO1 IER3 IFIT1 IFIT2 IFIT3 IFITM2 IFITM3 IFNAR1 IFNGR1 IFNGR2 IFT122 IFT172 IFT54 IGSF6 IGSF9B IHO1 IL16 IL18R1 IL18RAP IL1B IL1R2 IL1RAP IL1RN IL27RA IL7R IMP3 IMPA2 IMPDH1 INO80E INPP5F INTS6 IPO9 IQCH IQSEC2 IRAK1BP1 IRAK3 IRF1 ISG15 ITGA1 ITGA3 ITGA9 ITGB7 ITGB8 ITK ITPKB ITPR3 IVNS1ABP JAK1 JAK2 JAKMIP3 JAML JCAD JPT1 JTB JUNB JUP KALRN KANSL2 KCMF1 KCNA2 KCNAB1 KCNC1 KCNC4 KCNH1 KCNH7 KCNH8 KCNJ15 KCNJ3 KCNK10 KCNQ3 KCNT1 KCTD1 KDM6B KDSR KIAA0040 KIAA1217 KIAA1549L KIAA1671 KIAA2012 KIF11 KIF19 KIF1A KIF1B KIF5B KIF5C KIF6 KIRREL1 KLF2 KLF8 KLHL2 KLHL25 KLHL29 KLHL3 KLRB1 KMT2A KMT5A KNSTRN KPNB1 KRABD4 KRABD5 KREMEN1 KRT1 KSR2 LAMA1 LAMA2 LAMA3 LARGE1 LBH LCP1 LCP2 LCT LDHA LEF1 LEKR1 LGALS9B LGI1 LIFR LILRA5 LIMD2 LIMK2 LIMS2 LIN7A LINS1 LIPE LITAF LLGL1 LMNB1 LONRF2 LPXN LRATD1 LRCH1 LRG1 LRIG2 LRP1B LRP2 LRPPRC LRRC3B LRRC7 LRRFIP1 LRRK2 LRRN3 LRTM3 LSS LTB4R LTBP2 LTBP3 LTO1 LTV1 LY86 LY9 LY96 LYN LYRM1 LYST MACROH2A2 MAD1L1 MAF MAFG MAK MALT1 MAML2 MAN1C1 MAN2B2 MAP3K19 MAP3K4 MAP4K1 MAPK10 MAPK14 MARCKS MARCKSL1 MAT1A MBD6 MCC MCEMP1 MCL1 MCTP2 MCUB MDGA1 MDN1 MEAK7 MEGF10 MEGF11 METTL16 METTL8 METTL9 MFGE8 MGAM MGST1 MICAL3 MICB MID1 MIER1 MLKL MLYCD MMP13 MMP28 MMP9 MNDA MOAP1 MOK MORC2 MORN3 MOSPD2 MPDZ MPPED2 MPRIP MPZ MRI1 MRO MSL1 MSRB1 MTA3 MTCL1 MTCL2 MTERF3 MTF1 MTHFD2 MTHFS MTMR11 MTMR3 MTRF1L MUC12 MUC16 MUC17 MUC19 MUC2 MUC3A MUC5B MUC6 MUCL3 MVD MVK MXD1 MXRA5 MYBPC2 MYC MYD88 MYH1 MYH10 MYH16 MYH2 MYH7 MYO15A MYO5B MYO7A MYOM3 MYRIP MYT1L N4BP1 N4BP2 NAA30 NABP1 NADK NAF1 NAIP NALCN NALF1 NAMPT NAT10 NAXD NBEA NBN NCF2 NCF4 NCOA1 NCOR2 NCR3 NCR3LG1 NDRG2 NDRG4 NDUFS2 NEBL NECTIN3 NEGR1 NEK10 NELFB NELL2 NEO1 NEXN NFASC NFATC4 NFE2 NFE2L2 NFIL3 NFS1 NIBAN1 NIBAN3 NINL NKD1 NLRC4 NMI NMT2 NNMT NOCT NOL6 NOP2 NOP53 NOS1 NOSIP NOTCH3 NPR1 NPR2 NPTXR NR2F2 NR4A1 NR5A2 NRBF2 NRBP1 NRBP2 NRDE2 NRP1 NRP2 NRXN1 NRXN2 NSG1 NSMF NSUN2 NSUN7 NT5C2 NT5E NTPCR NTRK2 NTRK3 NUCB2 NUDT3 NUMA1 NUMB NUP54 NXF3 NYNRIN OBSCN OBSL1 OCIAD2 OGFOD3 OIT3 OLFM2 OLFM4 OMD OPN3 OPRD1 OPRM1 ORM1 ORM2 OSBPL10 OSBPL2 OSM OSTF1 OTOG OXNAD1 P2RY13 P2RY14 PABPC3 PADI2 PAK1 PAK2 PALM PAPLN PAPPA PAPPA2 PAPSS1 PAQR8 PARP1 PARP16 PARP9 PARVA PASK PATL1 PATZ1 PAX5 PAX6 PC PCBP2 PCDH15 PCDH19 PCDHB3 PCLO PCMTD2 PCNX2 PCOLCE PCSK5 PCYT1A PDCD4 PDE1C PDE2A PDE4DIP PDE7A PDE7B PDE9A PDLIM2 PDLIM3 PDZD7 PEG10 PELI1 PEX11A PFAS PFKFB3 PGAP3 PGAP6 PGD PGGHG PGM5 PHB2 PHC2 PHEX PHF1 PHF20L1 PHF21A PHKG1 PHLDB2 PHTF1 PHYHD1 PIAS1 PIGR PIK3AP1 PIK3C2B PIK3IP1 PIM1 PIP4K2B PIP4P2 PITPNC1 PJA2 PKD1 PKD1L1 PKD1L2 PKD1L3 PKHD1 PKN1 PKNOX2 PLA2G6 PLAAT5 PLAC8 PLB1 PLCB1 PLCD1 PLCD3 PLCD4 PLCG1 PLCH2 PLEK PLEKHA1 PLEKHA6 PLEKHD1 PLEKHG2 PLEKHG4 PLEKHG4B PLPP7 PLS3 PLSCR1 PLXNA3 PLXNA4 PLXNB1 PLXNC1 PMEPA1 PNPLA7 POC1A POLR1D POLRMT POM121 POMT1 POMT2 POP1 PORCN POU5F2 POU6F2 PPFIA2 PPFIA4 PPFIBP2 PPIE PPIL2 PPM1N PPOX PPP1R12A PPP1R18 PPP1R3B PPP1R3D PPP1R9A PPP2R1A PPP2R2C PPP4R2 PRDM1 PRDM16 PRDM9 PREX1 PRICKLE1 PRICKLE2 PRKCD PRKCE PRKCSH PRKD1 PRKDC PRMT1 PRMT7 PROK2 PRPF6 PRPF8 PRR12 PRRC2B PRRG4 PRTN3 PRXL2A PSMB8 PSTPIP2 PTCHD1 PTCHD4 PTEN PTGS2 PTOV1 PTPDC1 PTPRB PTPRK PTPRM PTPRQ PTPRT PTPRU PVALB PWWP2B PXDN PXN PYGL QARS1 QKI QTGAL RAB10 RAB20 RAB21 RAB27A RAB32 RAB5A RAB5B RAB5IF RAB7A RABEPK RACK1 RAD23B RAD50 RALB RAMP2 RAP1A RARB RASA4 RASAL2 RASGRF1 RASGRP1 RASGRP3 RASIP1 RASSF2 RASSF8 RBFOX2 RBL2 RBM20 RBM47 RBP1 RBPJ RBPMS RCAN3 RCN1 RCOR1 RCSD1 RELN REPS1 RESF1 RFTN1 RGL4 RGMA RGS19 RHOG RILPL2 RIMS2 RIOX2 RNASE2 RNASEH1 RNF150 RNF19B RNF220 RNF24 RNFT2 RNGTT RNMT ROBO2 ROBO4 ROCK1 ROR2 RP1 RPA2 RPGRIP1 RPH3A RPL10 RPL10A RPL11 RPL12 RPL13 RPL13A RPL14 RPL15 RPL18 RPL18A RPL19 RPL23 RPL23A RPL24 RPL27 RPL27A RPL28 RPL29 RPL3 RPL30 RPL31 RPL32 RPL34 RPL35 RPL35A RPL36 RPL37 RPL37A RPL38 RPL4 RPL7 RPL8 RPL9 RPRD2 RPS12 RPS13 RPS14 RPS15 RPS15A RPS16 RPS18 RPS19 RPS20 RPS21 RPS23 RPS24 RPS25 RPS27 RPS27A RPS29 RPS3 RPS3A RPS5 RPS6KL1 RPS7 RPS8 RPS9 RPSA2 RRAGD RRM2 RRP8 RSL1D1 RTL10 RUBCNL RWDD1 RYR1 RYR3 S100A10 S100A11 S100A12 S100A16 S100A6 S100A8 S100A9 S1PR1 SAA1 SAA2 SACS SALL2 SAMD9L SAMSN1 SARDH SAT1 SBNO2 SCAMP3 SCAP SCARA5 SCART1 SCML4 SCN11A SCN1A SCN2A SCN3A SCN5A SCNN1A SCUBE1 SCUBE2 SCUBE3 SDCBP SDF4 SDK2 SECTM1 SELENOP SELL SELPLG SEMA3A SEMA3B SEMA5A SEMA5B SEMA6C SEPTIN8 SEPTIN9 SERINC5 SERPINA1 SERPINB1 SERPINF1 SERPING1 SERTAD4 SESN1 SETD6 SEZ6L SFMBT2 SGF29 SGIP1 SGPL1 SH2B1 SH2D3A SH3GLB1 SH3TC1 SHANK3 SHC3 SHISAL2A SHKBP1 SIGIRR SIN3A SINHCAF SIPA1L2 SIRPA SKI SKIC3 SKIC8 SKIDA1 SLA SLBP SLC12A1 SLC12A4 SLC13A5 SLC16A10 SLC17A9 SLC25A23 SLC27A1 SLC2A1 SLC2A10 SLC38A1 SLC39A7 SLC41A1 SLC4A3 SLC4A7 SLC4A8 SLC6A1 SLC71A2 SLC7A14 SLC7A6 SLIT1 SLIT2 SLIT3 SMAD3 SMAD4 SMAD9 SMARCA4 SMARCC1 SMCHD1 SMIM14 SMIM35 SMOC1 SMPD2 SNAPC3 SNAPC4 SNRNP200 SNX10 SNX20 SNX25 SNX29 SNX3 SOCS1 SOCS3 SOD2 SORBS1 SORBS3 SOX4 SPAG7 SPART SPATA31H1 SPATA6L SPEF2 SPEG SPI1 SPIB SPIN3 SPINT1 SPOCK1 SPOCK2 SPON1 SPOPL SPTAN1 SQOR SRGAP1 SRGAP3 SRGN SRPK1 SRSF4 SSC5D SSR2 ST3GAL4 ST8SIA5 STAB2 STARD3 STARD9 STAT1 STAT3 STAT5B STEAP4 STIM2 STK25 STK3 STK38 STMN3 STX11 STX3 STXBP2 STXBP3 STYX SUCLG2 SUFU SULF1 SULT1B1 SUSD4 SVEP1 SVIL SYMPK SYN3 SYNE3 SYNGAP1 TAB1 TACC3 TACO1 TAGLN TALDO1 TANGO6 TANK TAOK2 TAPBPL TARBP1 TARBP2 TAX1BP1 TBC1D17 TBC1D22A TBC1D32 TBC1D4 TBC1D9 TBCD TBX2 TCF25 TCF4 TCF7 TCIM TCL1A TCTN1 TDP2 TDRD12 TEAD1 TECPR1 TENM2 TENM3 TENM4 TENT5A TESPA1 TET2 TEX14 TEX264 TFAP4 TGFBI TGIF1 TGIF2 THAP4 THSD7B TIAM1 TIFA TLE1 TLE2 TLE3 TLE5 TLR1 TLR4 TLR8 TM4SF1 TMC8 TMCO5A TMEM102 TMEM120A TMEM132B TMEM167A TMEM167B TMEM201 TMEM204 TMEM214 TMEM218 TMEM232 TMOD2 TMOD4 TMPRSS4 TNFAIP1 TNFAIP2 TNFAIP6 TNFRSF10C TNFRSF25 TNFSF13B TNFSF14 TNIP1 TNN TNR TNRC6A TNRC6C TOB2 TOMM20 TOP1 TOP6BL TOR1AIP1 TOX2 TPI1 TPM3 TRABD2A TRABD2B TRAF3IP3 TRAF5 TRAFD1 TRAPPC6A TRDN TREM1 TRIB2 TRIM21 TRIM22 TRIM25 TRIM44 TRIO TRIT1 TRMT112 TRPC5 TRPM3 TRRAP TSEN34 TSPOAP1 TTBK2 TTC1 TTC28 TTC34 TTC39A TTC7A TTC9 TTLL4 TTN TUBG2 TULP3 TULP4 TUT4 TXN TXN2 TXNRD1 TYRO3 TYROBP TYW2 UBA52 UBALD2 UBAP1 UBAP2L UBC UBE2D1 UBE2D3 UBE2J1 UBE2M UBE3A UBIAD1 UBQLN4 UBTF UBXN1 UBXN2B UFL1 ULK4 UNC119B UNC13A UNC13C UNC45B UNC80 UPP1 URB2 URM1 USB1 USP13 USP15 USP27X USP32 USP6 UTP14A UTP20 UTRN UXT VAC14 VAMP2 VANGL2 VASH2 VASP VCPIP1 VEGFA VILL VNN1 VNN2 VPREB3 VPS52 VSIG1 VWA3B WAS WASF2 WASL WDFY2 WDFY3 WDR19 WDR53 WDR74 WDR81 WDR87 WIPI2 WNK3 WNT2B WNT7A WSB1 WSCD1 WSCD2 XAB2 XBP1 XDH XPO6 XPOT XXYLT1 XYLT1 YBEY YIF1A YPEL1 ZBED3 ZBTB1 ZBTB10 ZBTB20 ZBTB25 ZBTB3 ZBTB4 ZBTB46 ZBTB9 ZC2HC1A ZC3H12D ZC3H7B ZCCHC14 ZCCHC8 ZCWPW1 ZDHHC18 ZDHHC19 ZDHHC2 ZFHX3 ZFHX4 ZFP30 ZFP36 ZFP36L2 ZFP41 ZFP69B ZGLP1 ZKSCAN2 ZMAT2 ZMYM3 ZNF12 ZNF14 ZNF142 ZNF154 ZNF234 ZNF263 ZNF264 ZNF267 ZNF285 ZNF304 ZNF385A ZNF395 ZNF426 ZNF430 ZNF460 ZNF461 ZNF470 ZNF473 ZNF512 ZNF512B ZNF517 ZNF521 ZNF532 ZNF549 ZNF550 ZNF561 ZNF568 ZNF574 ZNF606 ZNF608 ZNF609 ZNF610 ZNF627 ZNF667 ZNF704 ZNF718 ZNF789 ZNF804A ZNF813 ZNF827 ZNF831 ZNF879 ZNF91 ZSCAN21 ZXDA

Column: 41598_2025_15843_MOESM2_ESM.xlsx-subgroup_2_adenovirus-gene_name
Genes (874): A2M AAAS ABCA13 ABCC8 ABCD1 ABHD5 ABTB3 ACOX1 ACSL1 ACTR2 ACTR3 ADA2 ADAMTS1 ADAMTS9 ADGRG3 ADGRV1 ADM AFF1 AFF2 AFG1L AFG3L2 AGO4 AGRN AGTPBP1 AKAP10 AKR1B1 ALDH1A1 ALDH1L2 ALOX15 ALOX5 ALOX5AP ALPL AMPD3 ANAPC15 ANKRD18A ANKRD34B ANO9 ANXA11 ANXA3 AP3S1 APAF1 APBB1IP APOBR APOL3 AQP1 AQP9 ARAP1 ARG1 ARHGAP17 ARHGAP30 ARHGEF10L ARHGEF3 ARID1B ARID5A ARPC3 ARPC5 ARRB2 ARRDC4 ATAD2B ATF7IP ATM ATP13A1 ATP5MC2 ATP6V1C1 ATP8B2 ATXN7L1 AXL AZI2 AZIN2 B3GNT5 B4GALT5 BAG6 BAK1 BASP1 BATF BAZ1A BBX BCAR1 BCL2A1 BCL3 BCL6 BET1 BEX1 BHLHE40 BIRC6 BLVRA BLZF1 BMF BOD1L1 BRD7 BRI3 BRI3BP BTAF1 BTN3A2 C4orf50 C5AR1 C8orf88 CAB39 CALHM2 CAMK2D CAPN8 CASC3 CASP8AP2 CCDC134 CCDC66 CCDC71L CCDC80 CCL5 CCR2 CCR5 CD177 CD24 CD28 CD300E CD300LB CD3G CD4 CD5 CD52 CD53 CD6 CD74 CD86 CD8A CDA CDC14A CDC34 CDC73 CDK18 CDK5RAP1 CDKAL1 CDV3 CEACAM1 CEACAM4 CEACAM6 CEBPB CEBPD CEBPE CELF2 CELSR3 CEP19 CEP350 CFLAR CHD6 CHMP2A CHMP4B CIMAP1B CISH CIT CKAP4 CLASP2 CLC CLEC2D CLEC4D CLEC7A CLIP4 CLNS1A CMTM2 CNKSR3 CNOT1 COA5 COL1A1 COL3A1 COPS7B CORO1A CORO2A CR1 CR1L CREB3L3 CREB5 CRP CRTAM CSF3R CSMD2 CST7 CTNNA2 CTSG CTSH CTSO CTSS CUL1 CWF19L2 CX3CR1 CXCL1 CXCL14 CXCL9 CXCR1 CXCR2 CYGB CYP1B1 CYSTM1 CYYR1 DACH1 DDIT4 DDX18 DDX60 DHRS11 DHRS13 DHRS9 DHX29 DHX57 DHX58 DHX8 DKK3 DMTF1 DNAH11 DNAJC5 DNAJC6 DNMT1 DOCK10 DOCK4 DOCK8 DOK3 DPYSL2 DSC2 DUSP2 DUSP6 DYSF EEF1B2 EFHC1 EFHD2 EGLN1 EHBP1L1 EIF2S3B EIF4E3 EIF4EBP2 ELF1 ELMO1 ELMO3 EMB ENO1 ENOPH1 EPB41L3 EPSTI1 ERAP2 ERCC5 ERLIN1 ETS2 EXOC6B EXOSC4 EZH2 FAM107B FAM114A1 FAM13A FANCA FAR1 FAR2 FARP2 FAT2 FBXL12 FBXL5 FBXO41 FBXO9 FCGR2A FCGR3B FES FGD2 FGL2 FIP1L1 FKBP5 FLACC1 FLOT1 FLOT2 FMC1 FNDC3B FOSL2 FOXP1 FPR1 FRAS1 FRAT2 FRYL FSIP2 FUT7 G0S2 GAB2 GABRA3 GADD45A GADD45B GALT GAS7 GBE1 GBF1 GCA GCHFR GCN1 GFOD1 GK GLIPR2 GLT1D1 GNB1 GNB2 GNG10 GOLGA8B GOLT1B GPBAR1 GPR160 GPR174 GPR180 GPR183 GPR27 GPR4 GRAMD1A GRB10 GRIN2B GRINA GRK2 GRK6 GSDME GSE1 GYG1 GZMK H2AC25 H3-5 HADHB HAPSTR1 HAUS4 HAUS6 HAVCR2 HBA1 HDGFL3 HDLBP HEBP2 HELZ HELZ2 HEMGN HERC6 HIF1A HIP1 HIVEP3 HK3 HLA-DMA HLA-DMB HLA-DPA1 HLA-DRA HMCN2 HMGN1 HNMT HNRNPA1L3 HPS4 HRH2 HROB HSDL2 HSH2D HYCC2 ICAM3 IDE IDI1 IER3 IFI27 IFI44L IFI6 IFITM2 IFNAR1 IFNGR2 IFT57 IKBKE IL10RA IL18R1 IL18RAP IL1B IL1R2 IL1RAP IMP3 IMPA2 IMPDH1 INMT INO80 INO80E INTS1 INTS2 INTS6 IPCEF1 IPO9 IQCE IRAK3 IRF5 ITGAL ITGB3BP ITGB7 ITK JADE2 JAML JDP2 JMY JPT1 JTB JUP KCMF1 KCNJ15 KDM1A KDM6B KIAA0040 KIAA1328 KIF1B KIF1C KIF5B KLF10 KLHDC7B KLHL2 KLHL24 KMT2A KNTC1 KPNA4 KRCC1 KREMEN1 KRT1 KRT18 LAP3 LDLR LEMD3 LEPROTL1 LGALS2 LGALS9 LGI1 LGMN LILRA5 LIMD2 LIMK2 LIN7A LIPN LITAF LMNB1 LPAR6 LPXN LRG1 LRP3 LRRC4 LRRC7 LRRFIP1 LRRN3 LSP1 LY6E LY86 LY9 MAD1L1 MAFK MAN2B2 MAP2K6 MAP3K20 MAP4K1 MAP4K4 MAPK1 MAPK14 MARCHF1 MARK3 MATR3 MCCC1 MCEMP1 MCOLN2 MCTP2 MED14 MED24 METTL9 MFGE8 MFSD12 MGAM MICOS10 MIGA1 MKLN1 MLLT1 MLLT10 MMP25 MMP28 MMP8 MMP9 MNDA MOXD1 MPEG1 MPZL3 MRC1 MRPL27 MRPL49 MS4A6A MSL1 MSR1 MSRB1 MSRB2 MTF1 MTHFR MTHFS MTIF3 MTMR3 MTRF1 MUC16 MXD1 MYB MYCBP2 MYCL MYH1 MYH2 MYL6 MYO10 NAA16 NAGA NAMPT NARF NATD1 NBN NCF2 NCF4 NCOR2 NDEL1 NDRG1 NDUFA12 NDUFV3 NEK6 NEURL1B NFASC NFE2 NFIL3 NFKBIA NIBAN1 NLRC4 NLRC5 NNMT NPAT NPC1 NPC2 NPDC1 NR5A1 NRBF2 NRDE2 NRIP1 NSUN7 NTRK3 NUCB2 NUDT16 NUMB NUP153 NUP54 NXF3 OAS1 OAS2 OGFOD1 OLFM1 OLFML3 OPLAH OSBPL8 OSGEPL1 OSM OSTF1 P2RX7 P2RY14 P4HA2 PABPC1 PABPC3 PABPC4 PACSIN1 PADI2 PADI4 PAK2 PAPPA2 PASK PCED1B PCNT PCNX2 PCYT1A PDCD11 PDE1B PDP1 PEAK3 PELI1 PFKFB2 PFKFB3 PGAP6 PGD PGM1 PHC2 PHC3 PHF21A PI3 PI4K2A PIGA PIGX PIK3AP1 PIM1 PIM3 PITPNA PJA2 PKD1L3 PKP4 PLCG1 PLCH2 PLEKHG2 PLIN3 PLVAP PMF1 PMM1 PMPCA PNRC1 POLD4 POLE2 POLR2J POM121 POMT1 POMT2 POU5F2 PPHLN1 PPIL2 PPOX PPP1R12A PPP1R14B PPP1R18 PPP1R3B PPP1R3D PPP2R5A PPP4R1 PPP4R2 PRDM2 PRDX5 PREP PREX1 PROK2 PRTN3 PSMB10 PSMD12 PSME2 PTEN PTPN11 PTPRO PTPRS PUDP PUF60 PXK PXN PYGL RAB13 RAB20 RAB21 RAB27A RAB2A RAB3D RAB5A RAB5IF RAB7A RAI14 RALB RALBP1 RALGAPA2 RASL11A RASSF2 RASSF3 RASSF4 RAVER1 RBM23 RBM47 RBMS1 RBPJ RCAN1 RDX REC8 RETN RFLNB RFX7 RGL4 RGS13 RGS19 RIC1 RIC8B RILPL2 RIN1 RNASE2 RNASE3 RNASEK RNF144B RNF213 RNF214 RNMT ROCK1 ROGDI ROPN1L RPF1 RPRD2 RPS6KA1 RPS6KA2 RPSA2 RRAGD RUFY4 RYR1 S100A11 S100A12 S100A6 S100A8 S100A9 S100P SAA1 SAA2 SAMD9 SAMSN1 SARS2 SBNO2 SCAF8 SCARA3 SCART1 SCFD1 SDCBP SELE SEMA6B SEPTIN9 SERAC1 SERINC5 SERPINB1 SERPINB10 SFI1 SFT2D2 SH3BP5 SH3GLB1 SH3KBP1 SHE SHISA5 SHTN1 SIGLEC1 SIPA1L2 SIRPA SKIC3 SKIDA1 SLA SLAMF7 SLC20A1 SLC2A5 SLC35E4 SLC38A5 SLC52A2 SLC6A12 SLC9A9 SLCO4C1 SLIT1 SLIT3 SLK SMAP2 SMC1A SMG1 SMPD2 SNX29 SNX3 SOCS3 SORL1 SOS2 SPART SPATS2L SPHK2 SPI1 SPOCK2 SRGN SRPK1 SRRD SSH2 SSU72 ST14 ST3GAL4 STAT1 STAT2 STAT5B STEAP4 STIL STX3 SULT1B1 SVIL SWT1 SYMPK TACSTD2 TADA2A TALDO1 TAPBPL TARBP1 TAX1BP1 TBCD TBCK TCHP TDP2 TEAD4 TENM4 TESC TEX264 TF TGIF2 TGM2 TIFA TKT TLE3 TLR7 TM9SF4 TMC8 TMED8 TMEM120A TMEM209 TMEM214 TMSB10 TMX2 TNFAIP6 TNFRSF25 TNFSF14 TNIP1 TNRC6A TNRC6C TOP1MT TOPORS TP53I11 TPT1 TRAF3IP3 TRAM2 TRANK1 TRAPPC13 TRAT1 TRIM27 TRIM38 TRIM69 TRIOBP TRIR TRIT1 TRMT44 TRPM3 TRPV2 TSEN34 TSPO TSPOAP1 TTC27 TTC39B TTC7A TTLL3 TTN TTYH2 TUBA1A TXN TXNL4A TYMP UBALD2 UBAP1 UBAP2 UBE2D1 UBE2M UBXN2B UCHL1 UPP1 URM1 USP32 UTP20 UTP4 UTRN VASP VEGFA VNN2 VPS11 VPS13C VPS13D WAC WDFY1 WDFY2 WDR81 XAF1 XPO6 YBX1 YEATS2 YWHAB ZC3H13 ZCCHC8 ZDHHC18 ZDHHC19 ZFAT ZFP36L1 ZFP92 ZMYM3 ZNF207 ZNF3 ZNF385A ZNF430 ZNF431 ZNF561 ZNF568 ZNF644 ZNF768 ZNF778 ZSCAN9 ZZEF1

Column: 41598_2025_15843_MOESM2_ESM.xlsx-subgroup_3_adenovirus-gene_name
Genes (1694): A1CF A2M AASDHPPT ABCA4 ABCA8 ABCB11 ABCC11 ABCC3 ABCC4 ABCC8 ABCF1 ABHD5 ABLIM3 ABT1 ABTB1 ACAN ACOX1 ACP2 ACSL1 ACSL5 ACTA1 ACTB ACTC1 ACTG1 ACTN1 ACTR2 ACTR3 ADA2 ADAMTS1 ADAMTS9 ADAR ADCY2 ADCY3 ADD1 ADD3 ADGRF3 ADGRV1 ADI1 ADIPOR2 AFAP1L2 AFDN AFF1 AFF2 AFG3L2 AGBL4 AGL AGO1 AGO2 AGO4 AGPAT1 AGTPBP1 AIFM1 AIM2 AK1 AKAP10 AKAP12 AKIRIN1 AKR7A2 ALB ALDH1A1 ALDH1L2 ALOX12 ALOX15 ALPL AMFR AMOTL1 AMPD3 ANAPC5 ANK2 ANKFY1 ANKRD22 ANKRD33B ANO1 ANO6 ANP32B ANXA11 ANXA3 ANXA7 AOPEP AP1G2 AP2B1 AP2M1 AP2S1 AP3S1 AP4E1 APBB1IP APCS APOA2 APOBEC3A APOBEC3F APOBEC3G APOH APOL2 APOL3 APOL6 APOLD1 APP AQP1 AQP10 ARAP1 ARAP2 ARF1 ARF3 ARG1 ARHGAP18 ARHGAP21 ARHGAP35 ARHGAP5 ARHGDIB ARHGEF10L ARHGEF19 ARHGEF3 ARHGEF4 ARL4C ARLN ARMCX3 ARPC5 ARRB1 ARRDC4 ASAH1 ASAP1 ATAD3B ATF4 ATIC ATL3 ATP10A ATP10D ATP13A1 ATP2A3 ATP2C1 ATP5MC2 ATP5ME ATP5MF ATP5MJ ATP5MK ATP6V1D ATP6V1E1 ATP8B2 ATP8B3 AUTS2 AXL AZGP1 AZIN1 BAAT BAG6 BAK1 BASP1 BATF2 BAX BCAR1 BCCIP BCL11B BCL2L14 BCL2L2 BCL9L BCORL1 BCR BEND2 BEX1 BEX3 BEX4 BICD2 BIN2 BIRC2 BLOC1S6 BLVRA BLZF1 BMF BNIP2 BNIP3 BRD3 BRIX1 BRWD3 BSG BST2 BTBD10 BTBD3 BTBD6 BTN3A1 BTN3A3 C12orf75 C16orf54 C19orf47 C1S C1orf162 C1orf198 C2 C2CD3 C3AR1 C3orf38 C4BPB C4orf33 C4orf50 C8B CAB39 CABP5 CACNA1A CACNA1S CACNG2 CADPS2 CALCOCO1 CALD1 CALHM6 CALM1 CALM2 CALM3 CALU CAMK2G CAMK4 CAMTA2 CANX CAP1 CAPN1 CAPN11 CAPN13 CAPNS1 CAPZA2 CAPZB CARD8 CASP1 CASS4 CASTOR2 CBL CBR1 CCBE1 CCDC107 CCDC146 CCDC90B CCDC92 CCM2L CCND3 CCNDBP1 CCNG1 CCNJL CCNY CCPG1 CCR1 CCR2 CCR5 CD2 CD226 CD247 CD300E CD300LB CD38 CD3E CD3G CD4 CD5 CD52 CD53 CD6 CD74 CD86 CD8A CD8B CDA CDC25B CDC34 CDC37 CDC42BPB CDH2 CDHR1 CDK16 CDK20 CDK2AP1 CDK5RAP1 CDKAL1 CDKL5 CDKN2A CDKN2D CDV3 CEBPB CEBPG CEBPZ CELF1 CEP19 CEP20 CEP250 CEP68 CEPT1 CERS2 CES1 CETN2 CETP CFAP251 CFAP65 CFL1 CHCHD4 CHMP2A CHMP3 CHMP4B CIMAP1B CIT CLASP2 CLC CLCN3 CLEC2B CLEC2D CLEC2L CLEC7A CLIC4 CLINT1 CLIP1 CLIP2 CLIP4 CLTC CLU CMKLR1 CMPK1 CMPK2 CMTM2 CMTR1 CNDP2 CNOT1 CNOT9 CNP COL16A1 COL1A1 COL22A1 COL5A3 COL6A3 COL6A6 CORO1A COTL1 COX10 COX5A COX5B CPB2 CPNE2 CPNE5 CPQ CPT1A CRACD CRAT CREB5 CRTAM CRTAP CRYL1 CSDE1 CSMD1 CSMD2 CST7 CSTF1 CTDSPL CTIF CTNNA1 CTNNA2 CTNS CTSA CTSO CTSS CUL1 CUL3 CUL4B CUX1 CX3CR1 CXCL10 CXCL14 CXCR3 CXorf38 CYB5R3 CYBB CYP1B1 CYSLTR1 CYSLTR2 CYSTM1 CYTH1 CYYR1 DACH1 DAP DAPK2 DBN1 DBNL DCAF1 DCAF13 DCN DCP2 DCTN2 DDB2 DDHD1 DDI2 DDX18 DDX24 DDX39A DDX60 DECR1 DENND1A DENND1B DENND2D DGKD DGKQ DHX57 DHX58 DHX8 DIAPH1 DIPK1A DISP2 DLC1 DLG1 DLG3 DMTN DNAH3 DNAH9 DNAJA2 DNASE2 DNMT1 DOCK1 DOCK10 DOCK5 DOCK8 DOK3 DPP6 DPY19L1 DRAP1 DRG1 DSTN DTX3L DUSP10 DUSP6 DYNLL1 DYNLL2 DYNLT1 DYNLT3 DYRK3 DYSF E2F1 EDARADD EDC4 EEF1B2 EEF2 EFCAB12 EFR3A EGLN1 EGR2 EHBP1L1 EHD1 EHD3 EIF2AK1 EIF2AK2 EIF3G EIF3L EIF4B EIF4G2 ELF4 ELOF1 ELP3 ELP5 EMC4 EMG1 ENDOD1 ENO1 ENO3 ENOPH1 ENPP1 EOMES EPHB2 EPHB4 EPM2AIP1 EPOR EPS15 EPS15L1 EPSTI1 ERAP2 ERH ERICH3 ERP44 ETFA ETS2 EWSR1 EXOSC10 EXOSC8 EZH2 F11 F11R F13A1 F2RL3 F9 FABP5 FAH FAM107B FAM168B FAM177A1 FAM20B FAM32A FAM50A FAM89B FANCA FAR1 FBF1 FBLN1 FBRSL1 FBXL3 FBXO31 FBXO6 FBXO9 FBXW5 FCN2 FERMT3 FERRY3 FEZ1 FEZ2 FGD2 FGL2 FHL1 FKBP1A FKBP1B FKBP8 FKTN FLACC1 FLII FLNA FLOT1 FLOT2 FMNL1 FMO2 FNBP1L FOSB FOXO4 FPR3 FRAS1 FRAT2 FRG1 FRMD3 FRYL FSTL1 G3BP2 G6PD GAB2 GABARAPL2 GABRA3 GADD45A GALNT1 GALNT10 GAPDH GAPT GART GAS2L1 GATA4 GATA6 GATAD2A GATC GBE1 GBP1 GBP3 GBP4 GBP5 GCA GCH1 GCLM GCN1 GCNT2 GDA GDI1 GDI2 GFOD1 GGTA1 GIMAP2 GIMAP4 GIMAP5 GIMAP6 GIMAP7 GIMAP8 GIPC3 GK GLT1D1 GLUD1 GLUL GLYR1 GMPR GNA12 GNA13 GNA15 GNAQ GNAS GNB1 GNB2 GNB5 GNG11 GNGT2 GNL2 GNLY GOLGA2 GOLGA6L2 GOLM2 GOSR1 GOT1 GP6 GPBAR1 GPM6A GPR174 GPR26 GPR65 GPRIN3 GPX1 GPX4 GRAMD1A GRAMD1B GRB10 GRB2 GREB1 GRIA3 GRIK2 GRIN2B GRIN3A GRK5 GRK6 GSN GSR GSTM4 GSTM5 GTF3C6 GTSF1 GUCY1A1 GYG1 GZMA GZMB GZMK H1-3 H2AC15 H2AC16 H2AC17 H2AC20 H2AC25 H2BC14 H2BC17 H2BC26 H2BC3 H2BC5 H2BC6 H2BC9 H3-3A H3-5 H3C11 H3C13 H3C3 H3C8 H4C12 H4C13 H4C6 H4C9 HABP4 HACD4 HADHB HAO1 HAPSTR1 HAUS4 HAVCR2 HBG2 HCCS HDGF HDLBP HECTD3 HECW1 HECW2 HELZ2 HERC5 HERC6 HES1 HESX1 HIP1 HIPK2 HIPK3 HIVEP3 HK1 HLA-B HLA-DMA HLA-DPA1 HLA-DQA2 HLA-DRA HMCN2 HMG20B HMGB1 HMGN4 HNF4A HNMT HNRNPK HOMER2 HPCAL1 HPSE HROB HSD17B12 HSDL1 HSH2D HSPA2 HSPE1 HYAL3 HYCC2 HYDIN ICOS ID2 IDH3A IFI16 IFI27 IFI35 IFI44 IFI44L IFI6 IFIH1 IFIT1 IFIT2 IFIT3 IFIT5 IFITM1 IFNLR1 IGF1 IGF1R IGFBP2 IKBKE IKBKG IL10RA IL1R2 IL2RB IL31RA IL32 IL33 IL6ST ILK IMP3 IMPA2 IMPDH1 INAFM2 ING1 INKA2 INMT INO80 INTS1 INTS6 INTS7 IPCEF1 IQGAP2 IRAG1 IRAK3 IRF5 IRF7 IRS2 ISCU ISG15 ISG20 ITFG1 ITGA2B ITGAL ITGB1 ITGB3 ITGB5 ITGB7 ITIH2 ITK ITPR2 ITPRID2 JADE2 JDP2 JMJD8 JPH4 JSRP1 KANTR KARS1 KAT6A KAZN KBTBD6 KCMF1 KCNC1 KCNJ6 KCTD10 KCTD12 KCTD14 KCTD20 KDM1B KDM5C KDM6B KIAA1755 KIAA1958 KIAA2012 KIF1A KIF1B KIF22 KIF2A KIF3C KIF5B KIFAP3 KIFC3 KLF6 KLHDC7B KLHL2 KLRD1 KMO KNG1 KPNA1 KPNA4 KREMEN1 KRT18 KRT23 KRT8 KYNU L1CAM LAG3 LAMTOR1 LAP3 LAPTM4B LARP7 LAS1L LCK LDB2 LEPROTL1 LETM2 LGALS2 LGALS9 LGALSL LGI1 LHFPL2 LHFPL6 LILRB4 LIMD2 LIMS1 LIN7A LITAF LMNA LPAR6 LPXN LRBA LRP3 LRRC7 LRRFIP1 LSM14A LTA4H LTBP1 LTF LY6E LYN LYPLA1 MADD MAF1 MAFG MAGED2 MAIP1 MALT1 MAN1A1 MAN2A2 MAOB MAP1A MAP1B MAP1LC3B MAP1LC3B2 MAP3K19 MAP4K1 MAP4K2 MAP4K4 MAPK1 MAPK14 MAPKAPK2 MAPRE2 MARCHF1 MARCHF2 MARS1 MAT1A MAVS MCMBP MCTP1 MCTP2 MCUB MCUR1 ME2 MEA1 MEAF6 MED15 MED24 MED27 METTL14 METTL9 MFAP3L MFSD1 MFSD12 MFSD6 MGAT4B MGLL MIB1 MICB MICU1 MIER3 MINK1 MLC1 MLEC MLST8 MMP24OS MMRN1 MOB1A MOB1B MORF4L1 MOV10 MOXD1 MPEG1 MPIG6B MPL MPLKIP MPP1 MR1 MRC1 MROH2A MRPL10 MRPL13 MRPL22 MRPL27 MRPL32 MRPL44 MRPL49 MRPS18B MRPS18C MRPS22 MS4A6A MSANTD3 MSL1 MSN MSR1 MSRB1 MSRB3 MT-ND6 MT1F MT2A MTA2 MTMR12 MTMR2 MTPN MTRF1 MTRF1L MTSS2 MTTP MTURN MUC12 MUC19 MUC3A MUC5B MVK MX1 MX2 MXD1 MXRA7 MYCL MYH1 MYH13 MYH2 MYH4 MYH9 MYL12A MYL12B MYL6 MYO10 MYO16 MYO1C MYO1G MYOM1 NAGK NALCN NAMPT NAP1L1 NARF NATD1 NBEA NCF4 NCK2 NCKAP1 NCKAP1L NCKIPSD NCOA1 NCOA4 NCOR2 NDEL1 NDRG3 NDUFA12 NDUFA2 NDUFAF3 NDUFS8 NEDD4 NEK6 NEK7 NENF NES NEURL1B NEUROD2 NFASC NFAT5 NFE2 NFE2L3 NIBAN1 NID1 NIF3L1 NIN NIPA1 NLRC5 NMI NOC2L NOC3L NOP56 NOP58 NOSIP NPDC1 NPEPPS NPHS1 NPL NPR3 NR2F1 NR5A1 NRDC NRDE2 NRXN3 NTRK3 NUB1 NUBP1 NUBP2 NUCB1 NUCB2 NUDT16 NUDT3 NUDT4 NUMB NUP188 NUP205 NUP62 NUP85 OAF OAS1 OAS2 OAS3 OASL OAZ1 OAZ2 ODC1 OGFOD1 OGFR OLFM1 OLFML3 ONECUT1 ONECUT2 OPLAH OPTN ORAI2 OSBP2 OSBPL8 OSGEPL1 OSTF1 OTOF OTUD5 P2RX1 P2RX7 P4HA2 PABIR2 PABPC1 PABPC3 PABPC4 PACS2 PACSIN2 PADI2 PADI4 PAFAH1B2 PAIP2 PALM2AKAP2 PANX2 PAPPA2 PAPSS1 PAPSS2 PAQR9 PARP10 PARP11 PARP12 PARP14 PARP9 PARVB PATL1 PAWR PAX6 PBX1 PCBP1 PCGF5 PCID2 PCNX2 PCNX3 PCSK6 PCTP PCYT1B PDCD11 PDCD1LG2 PDE2A PDGFA PDGFC PDK3 PDLIM1 PDLIM5 PDLIM7 PECAM1 PEDS1 PELI2 PEX3 PFDN6 PGD PGK1 PGLYRP1 PGM2L1 PGPEP1 PGR PHB1 PHC2 PHF11 PHF19 PHF20L1 PHKB PHLPP2 PHTF2 PI4K2B PIK3CB PIP4K2A PIP5K1C PITPNM2 PJA2 PKD1L2 PKHD1 PKIG PKNOX2 PKP4 PLA2G12A PLAAT4 PLEK PLEKHF1 PLG PLIN3 PLOD2 PLTP PLVAP PML PMM2 PMVK PNKD PNMA1 PNP PNRC1 POC1B POLD4 POLDIP3 POLG POLR1A POLR1B POLR2E POLR2G POLR2K POM121 POP4 POU6F2 PPA1 PPM1A PPM1L PPP1CA PPP1R12A PPP1R14A PPP1R18 PPP1R3B PPP2R2C PPP2R5A PPP3R1 PPP4R1 PPP6R1 PRDX1 PRDX5 PRELID1 PREP PRF1 PRKACA PRKAR1A PRKAR1B PRKAR2B PRKCA PRKCH PRMT2 PRMT5 PROK2 PROS1 PRPF3 PRPF4 PRR5 PRTFDC1 PSMA3 PSMA4 PSMA5 PSMA6 PSMB1 PSMB10 PSMB2 PSMB8 PSMB9 PSMC2 PSMD14 PSMD3 PSME1 PSME2 PTGER2 PTGES3L PTP4A2 PTPMT1 PTPN11 PTPN12 PTPN18 PTPN4 PTPRJ PTPRO PUDP PUF60 PUM1 PXK PYCR2 PYGL PYHIN1 QRICH1 RAB10 RAB11B RAB13 RAB1B RAB21 RAB31 RAB32 RAB3C RAB3D RAB4A RAB5B RAB6B RAB7A RABGGTA RAC1 RAD23B RAD51AP1 RALB RALGAPA2 RAP1A RAP2B RAPGEF3 RARRES2 RASA3 RASGRP1 RASSF2 RASSF3 RAVER1 RBCK1 RBIS RBM10 RBP1 RBP7 RBPJ RCN1 RCOR1 RDX REEP5 RELA RETN REV3L RFLNB RFX5 RGS10 RGS6 RHOA RHOC RICTOR RIGI RILPL2 RIOK3 RMND5A RMP24 RNASE6 RNF11 RNF112 RNF138 RNF144B RNF181 RNF213 RNF26 RNMT RO60 ROBO1 ROCK1 ROPN1L RORA RPF1 RPL28 RPL4 RPS26 RPS6KA2 RPS6KA4 RSAD2 RSPH1 RTL8B RTL8C RTN3 RTP4 RUBCN RUFY1 RUFY4 RUNX3 RYR1 S100A12 S100A8 S100A9 SAMD9 SAMD9L SAMHD1 SASH3 SAT1 SAV1 SAXO6 SBK1 SCAND3 SCARB2 SCART1 SCIMP SCML4 SCO2 SCP2 SCUBE3 SDC3 SDCBP SDCCAG8 SDSL SEC14L1 SEC14L2 SEC14L5 SEC23IP SELENON SELENOO SELENOT SELP SEMA6B SEPTIN2 SEPTIN7 SERPINB1 SERPINB10 SERPINB6 SERPIND1 SERPING1 SF3B3 SGIP1 SH2D1A SH3BGRL SH3BGRL2 SH3BGRL3 SH3BP5 SH3D19 SH3GLB1 SH3PXD2A SHANK3 SHARPIN SHE SHFL SHISA5 SHROOM4 SHTN1 SIGIRR SIGLEC1 SIPA1L2 SKAP2 SKI SKIDA1 SLA2 SLAMF7 SLAMF8 SLBP SLC15A3 SLC1A2 SLC20A1 SLC22A2 SLC27A4 SLC35A4 SLC35E1 SLC38A1 SLC38A5 SLC41A2 SLC44A1 SLC6A12 SLC6A6 SLC9D1 SLIT1 SLK SMAD2 SMAP2 SMARCA2 SMC1A SMCO4 SMG1 SMIM3 SMPD4 SMS SMTN SNAP23 SNAP29 SNRNP40 SNRPA1 SNRPB SNRPC SNRPG SNRPN SNX3 SNX9 SOCS2 SOD2 SORBS1 SOS2 SOX6 SP100 SP110 SP4 SPAG9 SPART SPATA13 SPATS2L SPIC SPOCD1 SPOCK2 SPOP SPRYD4 SPTBN5 SPTLC2 SPX SQSTM1 SRCAP SREBF2 SRGN SRPK1 SRRD SRSF3 SRSF7 SS18L2 SSBP4 SSH1 SSH2 SSRP1 SSTR3 SSX2IP ST3GAL4 ST8SIA4 STAC3 STAG2 STARD7 STAT1 STAT2 STAT3 STAT5B STIM1 STK24 STK40 STOM STOX2 STRIP2 STRN STRN4 STX3 STXBP3 STXBP5 SUB1 SUCNR1 SULT1B1 SUPT20H SVIL SVIP SYMPK SYNE2 SYNM SYNPO2L SYNRG SYTL2 SYTL4 TACC1 TACSTD2 TAF9 TAL1 TALDO1 TANGO2 TAOK3 TAP1 TASL TAT TAX1BP1 TBC1D10C TBC1D13 TBL1X TBL1XR1 TCEAL3 TCEAL9 TDO2 TDP2 TDRP TEAD4 TECPR1 TENM4 TENT2 TERF2IP TESC TF TFEC TFPI2 TGFB1 TGFB1I1 THBS1 THEMIS THRA TIMM10 TIMM17B TKT TLK1 TLN1 TLR7 TMC8 TMED8 TMEM100 TMEM132B TMEM134 TMEM144 TMEM158 TMEM164 TMEM167A TMEM229B TMEM91 TMOD3 TMSB10 TMSB15A TMX2 TNFSF10 TNFSF13B TNIK TNIP1 TNPO1 TNRC6A TOGARAM2 TOMM22 TOPBP1 TP53 TP53I11 TP53INP1 TP53INP2 TPM1 TPM3 TPM4 TPMT TPP1 TPRG1L TPST2 TPT1 TRAF3IP3 TRANK1 TRAPPC1 TRAT1 TREML1 TRIM14 TRIM22 TRIM26 TRIM38 TRIM58 TRIM69 TRIOBP TRIQK TRIR TRMT112 TRMT6 TRPM3 TRPV6 TSPAN13 TSPAN2 TSPAN33 TTC3 TTC31 TTC7A TTC7B TTLL7 TTR TTYH2 TTYH3 TUBA1A TUBA1C TUBA4A TUBB1 TUBB2A TUBB4B TUBB6 TWSG1 TXNDC12 TXNL4A TYMP UBALD2 UBAP1 UBASH3A UBE2D2 UBE2E3 UBE2H UBE2J1 UBE2L6 UBE2N UBE2Q1 UBE2R2 UBE2T UBE2Z UBE3B UBN1 UBXN2B UCHL3 UGT2B10 UNC13D UNC45A UNC80 UPP1 UQCR10 URM1 USH2A USP11 USP18 USP22 USP5 USP9X UTP4 VAMP5 VAPA VASH1 VASP VCL VCP VEGFB VEPH1 VEZF1 VIL1 VIM VIT VKORC1L1 VPS11 VPS33A VPS41 VPS8 VRK2 VTI1B VWF WARS1 WASF1 WASF3 WBP2 WDFY1 WDR1 WDR13 WDR26 WDR62 WDR70 WDR75 WDR87 WRN WWC3 XAF1 XDH XPNPEP1 XPO5 XPR1 YBX1 YIF1B YPEL5 YWHAB YWHAE YWHAH YWHAZ ZAP70 ZBP1 ZBTB2 ZBTB21 ZBTB34 ZBTB7B ZCCHC17 ZCCHC4 ZFAND3 ZFAT ZFP36L2 ZFYVE26 ZMYM3 ZMYND11 ZNF185 ZNF219 ZNF300 ZNF302 ZNF350 ZNF367 ZNF385A ZNF397 ZNF541 ZNF563 ZNF566 ZNF646 ZNF664 ZNF707 ZNF727 ZNF768 ZNFX1 ZNHIT1 ZNRD2 ZPR1 ZSCAN25 ZSCAN9 ZSWIM1 ZYX
